Paper: PMC11840728
Gene lists read by software from the paper's tables and supplementary files (Rummagene). Names were converted to human gene symbols, whatever the organism studied; row order is not kept.

Column: thnov15p2104s1.pdf-0-Unnamed_0
Genes (38): ATM BAG6 BCAP31 CALR CCDC8 CD1B CD3E CUL7 DERL1 EGFR ERBB3 GABRE GNAS HLA-A HLA-DPA1 HLA-DQA1 HLA-DRB5 HS2ST1 IL20RB ILK IRAK1 ITM2B KIR3DL2 LILRB1 LMAN1 MAGEA1 MAGEA4 MMS19 SEC61A1 TAP1 TAP2 TAPBP TMEM129 TRA TRAM1 TRB UBC ZDHHC17

Column: thnov15p2104s1.pdf-0-Unnamed_1
Genes (36): ADSS2 BET1 BIRC3 BMPR1A CDK9 CYB5R3 EGLN3 EMC1 EMC2 EMC4 FANCD2 GPC1 HIF1AN HRAS IMMP2L ITFG1 KRAS KRT1 LAMP1 LMBR1L MAPK6 MEX3B MEX3C MMGT1 NRAS OASL PAK1 PRKAR1A PXN RNF4 SDHA SHOC2 TGFB1 TMEM41B VAV1 VIRMA

Column: thnov15p2104s1.pdf-0-Unnamed_2
Genes (34): ANPEP B3GNT2 BUD31 CBL CCNF CDC42 CDK2 CLEC16A CTSS DPP4 DSCAM ESYT1 EZH2 FURIN GPR35 IFITM1 LTB4R2 MAP1LC3B MCAM MOB2 NBR1 PRNP RAC1 RHOA RHOG RHOJ RHOQ RNF149 RPA1 RPA2 RPA3 SPOP TGOLN2 TRIM67

Column: thnov15p2104s1.pdf-0-Unnamed_3
Genes (32): ATP1B4 CCR9 CLEC4D CLEC4E CTSB CTSL EP300 FGFR2 FLT4 HLA-B HLA-C HLA-E HSCB IFI16 INSR KIF14 MET NPC1 NRP1 NTRK1 PRG2 PTCH1 RPS6KB2 RYK SCARA3 TAX1BP1 TFRC TMEM106B TMPRSS2 TOLLIP TYRO3 ZACN

Column: thnov15p2104s1.pdf-2-Unnamed_0
Genes (11): AZU1 CAP1 CREG1 CTSG FTL GM2A LAMP1 OASL PSMC2 PSMD2 TUBB4B
